Gene lists read by software from the paper's tables and supplementary files (Rummagene). Names were converted to human gene symbols, whatever the organism studied; row order is not kept.

Genes (30): NPC1, CDH12, MAP2K7, GATA2, TGFBI, RBL2, SLC26A3, CLEC3B, PMP22, VIM, CASP9, UGP2, PCDH1, TUBB, SRI, TTYH1, TDP2, EEF1A1, KRT19, CALM3, CORT, ITGB4, TPM1, CARD10, DCN, HOXA4, RAI1, LGALS4, LGALS3, CRABP2
Column: 1471-2407-9-282-S1.doc-0-Gene_Symbol
Caption: The expression profiles of **1**  Additional file 1Table 2 Differentially expressed genes in 16 colorectal cancers in direct comparison to corresponding normal tissue. The column, Independent validation, contains the result of a search for articles describing particular gene expression on the level of mRNA in CRC, done with methods other than microarray. References 14–18 were used to compare gene expression  Click here for file

Paper: PMC2745427
